Paper: PMC3623759
Source: Rummagene, which extracts columns of genes from supplementary tables. Genes are given as human symbols even where the study used another organism, and not in the table's order.

Column: pgen.1003443.s011.xlsx-denovo2_p_new2-gene
Caption: least two functional de novo mutations identified in the recent ASD studies [4]–[6], [8] (**Table S4**)  The p-values of genes which have two or more de novo nonsense or missense mutations as reported in [5].(XLSX)  Click here for additional data file
Genes (35): UBE3C, DNAH5, MYO7B, SCN2A, RELN, ADCY5, ADGRV1, SLCO1C1, KMT5B, ABCA13, TBR1, GPR139, NTNG1, AGAP2, TUBA1A, KATNAL2, BLTP2, BRCA2, MUC5B, RFX8, GSE1, CACNA1D, NR3C2, SBF1, TTN, SETD5, CHD8, PLEKHA8, FAT1, MEGF11, SLC30A5, KIRREL3, TRIO, LAMB2, KRABD3

Column: pgen.1003443.s010.xlsx-megasiggene_p_new2-gene
Caption: statistic exceeding the threshold for exome-wide significance (). Genes with p-values are reported in **Table S3**  Genes with p-value from the SKAT or Burden Test.(XLSX)  Click here for additional data file
Genes (253): ERMP1, TMEM143, TNFSF8, SPG11, ZDBF2, STAP1, CH25H, TNFRSF10A, CLSTN2, FHIP2A, BSCL2, SEMA5B, CELSR1, ERAP1, EXTL3, SH3GL1, UGGT1, PRR12, IFI16, PCDHB5, PPL, SACK1H, ITGB1BP1, CABS1, ZSCAN32, FPGS, CYB5D2, CLUL1, DLL1, CCN4, SLC2A12, TATDN3, ZNF770, RP2, ZNF461, AP5Z1, UPK1B, MED14, GSTK1, DCAF13, RGS18, RANBP6, DYNAP, DNA2, COPS9, GLRA2, CCDC60, ANKRD55, CDADC1, SLC24A3, ARRB2, ARFGAP2, TMBIM1, TMEM87A, CEACAM16, LMO4, GFRA2, TRPM8, SIDT2, GCSAM, RIMBP2, METTL2A, KCTD13, SNX27, HLTF, EEPD1, SMARCA2, PIGA, MRPL38, CHCHD6, KRTAP23-1, MYO1C, GALNT9, HS3ST6, ESRP1, ANKRD37, DKK1, KIF3B, INTS8, FASTKD1, IMPACT, P2RY13, ACSM3, SF3B3, MCAM, ZMAT4, WNK3, NFASC, DGKH, MTRR, GOLM2, EYS, NSD1, RIN2, PRKD2, PAWR, DECR2, PRPSAP1, USP26, PCDH7, UBAC1, PF4V1, BCL2L13, EXOSC1, H4C8, MRTO4, ABHD12, STPG4, SLFN11, CFAP61, SLC2A10, CSPG4, ZNF544, TMEM132B, PIP4K2C, MTERF4, PCDHGA6, ANKFN1, APBA1, IGFLR1, CCDC138, USP31, C8orf34, LYSET, TMEM184B, KRTAP27-1, SLC39A8, HYDIN, COL28A1, C1orf141, HOXB2, TANGO6, CSGALNACT1, N4BP3, SPP1, FCAR, PDIA2, ROM1, ANKRD17, CIAPIN1, CLEC14A, MUC6, CRAT, TBCB, DDI2, GABRA6, VSTM2L, TATDN1, NUP37, LAMC3, POLR1D, NCAPG, PTGR3, LRRFIP2, ZDHHC20, RAD50, ALDH1L1, ERICH1, PRAM1, CLDN17, HOXC8, ASB15, PDZRN4, GPR101, TRIM26, SLC30A4, LAPTM4B, MED13L, CYB5R5, HAMP, CYTH3, VPS33A, CHRD, NRXN3, PCDHA6, KCND1, SPATS1, TOLLIP, ZNF470, AKR1D1, CFHR5, OBP2A, LRRTM1, AKAP10, C3AR1, STON2, ACVR2B, RCOR2, FBXL22, ITGB6, SCTR, IRF3, PAX5, C6, NBPF3, TPTE, CSN1S1, VPS13B, CIDEB, PSD4, HAS1, EML5, NYNRIN, S1PR4, CIART, ZFAND1, NMI, OR13H1, GARIN2, DNAH8, ADGRA3, SLC22A14, DRC2, PQBP1, ZNF721, FAH, PNMA5, LYVE1, CD320, PPP1R35, NUBP1, CENPT, ZNF202, FANCE, NPFF, UBQLNL, NPLOC4, AFG1L, FGB, DNASE1L3, DSTYK, STK40, ZNF106, FBXO4, SLC8B1, OARD1, CREB3L4, PCDHB12, RGS5, FZD10, NOC2L, TEAD4, ATG16L1, SHISA5, SLC39A2, PLCB3, DUSP14, CYP11B2, ANKMY2, GK5, E4F1, USP24, PZP

Column: pgen.1003443.s012.xlsx-asd114gene_p_new2-gene
Caption: S4, and we examine the 114 ASD genes cited by [36] as ASD genes (**Table S5**)  The p-values of 114 ASD genes.(XLSX)  Click here for additional data file
Genes (114): ALDH7A1, DCX, DMPK, ARHGEF6, NDP, DPYD, KCNJ11, SYNGAP1, HOXA1, FOXG1, HGSNAT, UBE3A, RAB39B, SMC1A, GRIN2B, NIPBL, AHI1, HRAS, NLGN3, ADSL, CDKL5, MED12, SLC9A6, AGTR2, UPF3B, PTCHD1, PTEN, POMT1, AP1S2, POMGNT1, GUCY2D, CHD7, BTD, NF1, L1CAM, MECP2, CACNA1F, HEPACAM, SCN1A, KDM5C, OCRL, TBX1, MID1, SLC6A8, PHF8, ALDH5A1, SGSH, ZNF674, FMR1, BBS10, CNTNAP2, NPHP1, AFF2, STXBP1, RNF135, PCDH19, GAMT, PAFAH1B1, MBD5, LAMP2, GATM, OPHN1, L2HGDH, NFIX, SATB2, NHS, FTSJ1, GRIA3, PAH, CASK, SYN1, CACNA1C, TSC1, NEXMIF, BRAF, DMD, NRXN1, DHCR7, PRSS12, RAI1, RPE65, GNS, MAP2K1, KRAS, FGFR2, SHANK3, FOLR1, ZNF81, ATRX, YWHAE, PQBP1, PHF6, MEF2C, NAGLU, CEP290, EHMT1, FOXP1, ACSL4, CREBBP, IQSEC2, NLGN4X, TSC2, PTPN11, MKKS, IGF2, SHANK2, SCN2A, OTC, VPS13B, RPGRIP1L, ARX, FGD1, IL1RAPL1, NSD1
